Paper: PMC6349911
Source: Rummagene, which extracts columns of genes from supplementary tables. Genes are given as human symbols even where the study used another organism, and not in the table's order.

Column: 41598_2018_37033_MOESM1_ESM.docx-1-Gene
Caption: 0.09 (s.e.). The average RIN for RNAs extracted from rumen papillae was 9.08 ± 0.**1**  Supplemental information
Genes (233): ZSWIM1, ATXN2, PCK2, ANKRD35, TMEM175, CALR, HACL1, SLC39A7, ZNF140, RHBDL1, CEP290, DENND6B, CASP6, HOMEZ, ARHGEF6, PVR, NDUFA3, RRP36, TAPBP, TARBP2, PNPLA6, RPS3, UROC1, HNF1A, NIPSNAP3A, ZBTB46, VPS37A, STON2, COMMD10, EP400, PLIN4, CCDC183, HCN2, CASKIN2, PNMA8A, ZNF789, TMEM255A, SLC29A1, IFT46, CYB561A3, SRSF10, GSDME, SLC26A1, CDC42SE2, TC2N, JUNB, PTGDR2, GIN1, TAGLN, NAMPT, TMEM41A, SPG11, ILDR1, PHB2, BRD7, FMO5, PRRT3, APOA5, RPL4, LIPM, CYP17A1, FGD6, CUX2, IRF1, BCL2L13, LGALS1, ANKS3, ATP6V1E1, CMTM6, SCGN, SRSF12, THAP12, OXER1, FGFR1, FSD1L, DTX3, AP1AR, HMGXB3, HDAC1, APMAP, ATP1B1, ECD, ATP5MK, SAP18, MTF2, FYN, HBS1L, U2AF1, TET1, SF1, PIEZO1, IWS1, ZBTB25, TMEM140, SPON2, HNRNPL, RFC1, SLC35A3, CHST13, IL17B, LYPLA2, PDE6A, FGG, SLC17A4, ESYT1, GNRH2, RANBP6, HSPBAP1, ILF2, ASXL1, ZMYND15, SLC24A2, JAK2, SMPDL3B, MIA2, FICD, CTU2, INSR, RASSF4, PSTPIP2, PYGL, BRF2, HSD17B13, PARP2, ANGEL2, TM4SF4, CORIN, HNRNPH3, EHHADH, PACSIN3, HSPA1A, CHDH, DUSP6, NRM, UGT2B4, TIMP3, SULT2A1, RHBDF1, GABPB1, HMMR, SGSM2, GATAD2A, MPP1, FIGNL2, SNTB1, DLEC1, EFCAB14, TIMM22, FILIP1L, MYH10, FHIT, CARMIL1, SEC16A, ATP10B, TPD52, FGFR3, CLDN7, REST, PIH1D1, FAT2, ZNF391, FLRT3, KGD4, TNK1, ECM2, FAM151A, POLR3C, MRPL57, MMACHC, CIAO2B, PPT1, CEBPZ, MIF4GD, FBXO21, RPL12, TDO2, SGPL1, MSTO1, GLS, KALRN, USP53, CHCHD10, HSPA12A, DOCK6, CYGB, B3GNT9, CD74, HCLS1, ENG, HTR2A, ATP2A1, POGZ, TRO, PTAR1, FAM20A, SPSB2, ATP6V1D, HSD17B6, MAP3K6, ANKRD11, FCHSD2, TOR1AIP2, TMEM165, KNOP1, TRNAU1AP, SIAE, NQO2, DSG2, MTFR1, STX4, ZBTB17, PRSS48, MAPK6, DONSON, PLS1, RNASEK, NID2, ZBTB21, PEBP1, ZNF672, BMP2K, THRA, EXOSC3, FGB, NANOS1, MYO7B, INO80E, CAST, SHISA5, RPAIN, CILK1, ZC3H7B, MPP7

Column: 41598_2018_37033_MOESM1_ESM.docx-2-Gene_name
Caption: 0.09 (s.e.). The average RIN for RNAs extracted from rumen papillae was 9.08 ± 0.**1**  Supplemental information
Genes (8): IRF1, FGB, SMPDL3B, FGG, CD74, PVR, EXOSC3, JAK2
